Paper: PMC7613940
Source: Rummagene, which extracts columns of genes from supplementary tables. Genes are given as human symbols even where the study used another organism, and not in the table's order.

Column: EMS145818-supplement-Supplementary_Table_1.xlsx-Chr14loss_DE_genes_TRAC_gRNA-Upregulated_Markers_in_Normal
Genes (262): ACIN1, ACYP1, AHSA1, AKT1, ANP32B, ANP32E, ARF6, ATP5MJ, BATF, BATF3, BAZ1A, BCL11B, BIRC5, C1QBP, CALM1, CALM3, CALR, CCNB1, CCNK, CCT3, CCT4, CCT5, CCT6A, CDCA4, CDKN2A, CDKN3, CENPM, CENPX, CEP55, CHMP4A, CHURC1, CLSPN, COX16, CPSF2, CRIP1, CYCS, DAD1, DDX21, DDX24, DDX39B, DLGAP5, DMAC2L, DNAJA1, DNMT1, DTYMK, DUT, DYNC1H1, EAPP, EBP, EIF1AX, EIF2B2, EIF2S1, EIF3B, EIF4A1, EIF4A3, EIF4G2, EIF5, EIF5A, ENO1, EPRS1, ERH, ERO1A, EVL, EXOC5, FABP5, FAM177A1, FEN1, FKBP3, FUT8, GAPDH, GBP1, GDI2, GFUS, GLRX5, GNG2, GPR65, GZMB, H1-2, H1-3, H1-5, H2AZ1, H2AZ2, H4C3, HIF1A, HMGA1, HMGB1, HMGB2, HMGB3, HMGN2, HMMR, HNRNPA2B1, HNRNPA3, HNRNPAB, HNRNPC, HNRNPD, HNRNPF, HNRNPK, HNRNPR, HNRNPU, HSP90AA1, HSP90AB1, HSPA5, HSPA8, HSPD1, HSPE1, IFI27L2, ILF2, IMPDH2, IRF9, ISCA2, ISG20, KDELR2, KLC1, KPNB1, KTN1, LDHA, LGALS3, LMNA, LMNB1, LRR1, LRRC59, LYAR, MANF, MAPK1IP1L, MAX, MCM3, MCM4, MCM7, MED6, MIA2, MIF, MIS18BP1, MKI67, MNAT1, MRPL12, MRPL52, MRTO4, MT-ND6, MT2A, MTHFD1, NASP, NCAPG, NCOR2, NDUFB1, NEDD8, NEMF, NFKBIA, NHP2, NME1, NOLC1, NOP56, NPC2, NPM1, NUCKS1, NUCLEOLIN, NUDT1, NUF2, PABPN1, PAICS, PAPOLA, PCLAF, PNN, POLR2E, PPIA, PPM1G, PPP2R3C, PPP2R5C, PPP2R5E, PPP4R3A, PRC1, PRDX3, PRKCH, PRKDC, PRMT1, PSMA3, PSMA6, PSMB5, PSMB8, PSMC1, PSMC6, PSME1, PSME2, PTGES3, PTMA, RAD21, RAN, RANBP1, RBM17, RBM25, RBM3, RPL22L1, RPL36AL, RPS17, RPS2, RPS29, RPS6KA5, RRM1, RRM2, RTRAF, SCFD1, SDF2L1, SERBP1, SET, SIVA1, SLBP, SLC25A5, SLIRP, SLX9, SMC1A, SMC2, SMC4, SNRPA1, SNRPB, SNRPD1, SNRPE, SNW1, SNX6, SPCS3, SPTLC2, SRM, SRP54, SRSF2, SRSF3, SRSF5, SRSF7, SSRP1, STAT1, STMN1, SUPT16H, SYNCRIP, SYNE2, SYNE3, TCP1, TFRC, THRAP3, TIMM13, TMED10, TMPO, TMX1, TPI1, TPX2, TRA2B, TRAF3, TRAT1, TRIP11, TUBA1B, TUBA4A, TUBB, TUBB4B, TYMS, UBE2C, UBE2S, VDAC1, VIM, VRK1, VTI1B, WARS1, XRCC5, YBX1, YWHAE, YY1, ZWINT

Column: EMS145818-supplement-Supplementary_Table_1.xlsx-Chr14loss_DE_genes_TRAC_gRNA-Upregulated_Markers_in_Loss
Genes (111): AHNAK, ANXA1, ARL6IP5, BAX, BBC3, BBLN, BCL2, BHLHE40, BTG1, BTG2, CASP4, CAST, CCL5, CD2, CD27, CD3D, CD52, CD59, CD63, CD7, CD70, CD8B, CD9, CDKN1A, CFLAR, CKLF, COMMD6, CST7, CTSW, CUTA, CXCR4, CXCR6, CYBA, DDB2, EVA1B, FBXO22, FDXR, FXYD2, FXYD5, GADD45A, GIMAP5, GLIPR1, GNLY, GOLGB1, GPR171, HAVCR2, HCST, HLA-F, HMGN3, HOPX, ID2, IER5, IFITM2, IL32, ISCU, ITGB1, ITGB2, ITM2A, ITM2B, ITM2C, LAPTM5, LGALS1, LST1, MAL, MDM2, NBDY, NCF1, NDUFAF8, NKG7, NPTX1, ORAI2, OXNAD1, PFDN5, PHLDA3, PHPT1, PNRC1, PRF1, PRMT2, PTPN22, PYCARD, PYHIN1, RAMP1, RHOC, RNASEK, RPS19, RPS27L, RPS4Y1, RSRP1, S100A11, SAMD9, SATB1, SH3BGRL3, SQSTM1, SRGN, STK17B, TIGAR, TIMP1, TNFRSF18, TNFSF8, TNRC6B, TRIAP1, TRIM22, TRIM38, TXK, TXNIP, VAMP8, XPC, YPEL3, ZFP36L2, ZMAT3, ZNHIT1

Column: EMS145818-supplement-Supplementary_Table_1.xlsx-Chr14gain_DE_genes_TRAC_gRNA-Upregulated_Markers_in_Normal
Genes (341): ACTB, ACTL6A, ANXA5, ANXA6, AP2S1, APRT, ARL5A, ARPC1B, ARPC4, ARPC5L, ATP5F1A, ATP5F1B, ATP5F1D, ATP5MC1, ATP5MC3, ATP5MF, ATP5PF, AURKA, AVEN, BIRC5, BOLA3, BRCC3, C1QBP, CACYBP, CALR, CCDC137, CCDC167, CCDC25, CCDC69, CCT2, CCT3, CCT5, CCT6A, CCT7, CCT8, CD320, CDC123, CDT1, CENPH, CENPM, CENPW, CENPX, CHCHD2, CKS1B, CKS2, CLPTM1, COA4, COX20, COX5A, COX7A2, COX7B, CUL2, CUTA, CYCS, DAP3, DAZAP1, DBI, DCTPP1, DDX39A, DKC1, DNAJC9, DUS1L, DUT, DYNLT2B, EBP, EBPL, EEF1B2, EIF1AX, EIF3I, EIF3L, EIF4A1, EIF4A3, EIF5A, ELOB, ENO1, EPRS1, EXOSC8, FABP5, FAM120A, FANCI, FEN1, FYRD1, GAPDH, GART, GFUS, GLO1, GMNN, GNG5, GPATCH4, GRB2, GRPEL1, GSPT1, GTF3A, GTF3C6, H1-2, H1-3, H1-5, H2AX, H2AZ1, H4C3, HLA-DPA1, HLA-DRA, HLA-DRB1, HMGA1, HMGB2, HMGN2, HMMR, HNRNPA2B1, HNRNPAB, HNRNPC, HNRNPDL, HNRNPR, HSP90AB1, HSPA8, HSPD1, HSPE1, HSPH1, HYOU1, IARS1, IARS2, IDH3G, IMPDH2, ITGB1BP1, ITM2C, JPT1, JTB, KPNA2, KPNA3, KPNB1, KXD1, LDHA, LMNB1, LSM10, LSM4, LSM7, LYAR, MAGOHB, MANF, MCM3, MCM5, MCM6, MCM7, MDH2, MEA1, METTL26, MIF, MKI67, MORF4L2, MRPL11, MRPL12, MRPL14, MRPL17, MRPL27, MRPL3, MRPL40, MRPL51, MRPL57, MRPS12, MRPS17, MRPS23, MRPS24, MRPS34, MRTO4, MT1E, MT1X, MTHFD2, MYDGF, NAP1L1, NASP, NDUFA12, NDUFA5, NDUFA6, NDUFAB1, NDUFB11, NDUFB2, NDUFB3, NDUFC2, NDUFS7, NDUFS8, NHP2, NIP7, NME1, NME2, NOLC1, NOP16, NOP56, NOP58, NPM1, NTMT1, NUCLEOLIN, NUDC, NUF2, NUSAP1, NUTF2, ODC1, ORC6, PA2G4, PAFAH1B3, PAICS, PCLAF, PCMT1, PDIA3, PFDN2, PGAM1, PGK1, PHB1, PHF11, PHF19, PKM, PNKD, POLR3K, POMP, PPA1, PPIA, PPP1CB, PPP1R14B, PPP1R7, PRDX1, PRDX2, PRDX3, PRDX4, PRELID1, PRKDC, PRMT1, PRPF19, PSMB1, PSMB2, PSMC5, PSMD12, PSMD3, PTBP1, PTMA, PTPN1, PTTG1, RAB1A, RAN, RANBP1, RASA2, RBM38, REX1BD, RNH1, RPA3, RPL17, RPL18A, RPL22, RPL22L1, RPL23, RPL26L1, RPL35, RPL37A, RPL7, RPL8, RPLP0, RPN1, RPP21, RPS17, RPS6, RRM2, SAFB, SDF2L1, SELENOF, SET, SGO2, SHCBP1, SHMT2, SIKE1, SLBP, SLC25A39, SLF1, SMARCA4, SMARCC1, SMC4, SNRPB, SNRPD1, SNRPD2, SNRPE, SNRPG, SNU13, SOD1, SPC25, SPCS1, SRI, SRM, SRRM1, SRSF10, SRSF2, SRSF3, SRSF7, SS18L2, SSBP4, STIP1, SUB1, SURF4, TAGLN2, TARS1, TBCA, TCP1, TEX30, TFDP1, TFRC, THOC7, TIMM10, TIMM8B, TIPIN, TK1, TMEM126A, TMEM167A, TMEM70, TMEM71, TOMM40, TOMM6, TOP2A, TPI1, TPM3, TRIM28, TUBA1B, TUBA1C, TUBA4A, TUBB, TUBB4B, TXN, TXNDC17, TXNL4A, TXNRD1, TYMS, UBE2C, UBE2L3, UBE2N, UBE2S, UBE2T, UQCC2, UQCC3, UQCR10, USP14, VDAC3, WDR46, XRCC5, YBX1, ZC3H15, ZNF593, ZNRD2

Column: EMS145818-supplement-Supplementary_Table_1.xlsx-Chr14gain_DE_genes_TRAC_gRNA-Upregulated_Markers_in_Gain
Genes (364): ACAP1, ACTR10, ADAM19, ADNP, AGO2, ANKRD12, ANKRD13A, APOL3, ARAP2, ARF6, ARHGAP25, ARHGAP30, ARHGEF3, ARID4A, ARID5A, ARL14EP, ARL16, ARMCX3, ASCC3, ASH1L, ATF7IP, ATP6V1D, ATXN3, BAG5, BAX, BAZ1A, BAZ2A, BBX, BCL11B, BNIP3L, BTBD7, BTG1, BTG2, C14orf119, CALHM2, CALM1, CAMK2D, CAND1, CCAR1, CCDC186, CCDC88C, CCL5, CCNG1, CCNL1, CCR7, CD2, CD226, CD27, CD37, CD3D, CD3E, CD3G, CD44, CD52, CD58, CD6, CD69, CD79B, CDC14A, CDC42EP3, CFAP97, CFLAR, CHMP4A, CHURC1, CNIH1, COA8, CORO1B, COX16, CRBN, CRIP1, CXCR3, CXCR4, CXorf38, CYFIP2, CYLD, CYTH1, DAD1, DCAF11, DDB2, DDHD1, DDX17, DDX24, DDX60, DGKA, DGLUCY, DHRS7, DLST, DMAC2L, DYNC1H1, DYRK2, EAPP, EFCAB14, EHD4, EIF2B2, EIF2S1, EPM2AIP1, ERCC6L2, ERN1, ETS1, EVI2A, EVL, EXOC5, FAM76B, FBXL15, FBXO22, FBXO28, FBXO34, FDXR, FKBP3, FURIN, FUT8, FXR1, FXYD2, FYB1, GADD45A, GBP2, GBP5, GIMAP5, GIMAP6, GIMAP7, GLRX5, GMFB, GMPR2, GNG2, GNLY, GOLGA4, GPATCH2L, GPR155, GPR174, GPSM3, GRAP2, HDGFL3, HECTD1, HERC4, HIF1A, HIPK1, HLA-DMA, HLA-F, HUWE1, IDI1, IER5, IFI27L1, IFI27L2, IFI6, IKZF3, IL10RA, IL7R, INO80, IRF1, IRF9, ISG15, ITK, ITM2B, ITPR2, JAK1, JAK3, JARID2, JKAMP, JUN, KANSL1, KDM2A, KIAA0586, KIN, KLC1, KLF13, KLF6, KLHDC2, KLRK1, KMT2C, KTN1, LAG3, LAPTM5, LBH, LEPROTL1, LGALS3, LPIN2, LRCH3, LRP10, LRRN3, LTB, MAD1L1, MAF, MAL, MAN2A1, MAX, MBP, MCL1, MDM2, MED13, MED6, METTL14, METTL23, MIA3, MIDEAS, MIS18BP1, MOAP1, MPHOSPH8, MPLKIP, MT-ND3, MT-ND4L, MYO9B, N4BP1, N4BP2, N4BP2L2, NAA30, NBR1, NCOA3, NCOR1, NDUFB1, NEDD8, NEMF, NFATC2, NFATC2IP, NFKBIA, NIN, NKTR, NPC2, NPTX1, NSRP1, ODF2L, OGA, OTULIN, PABPN1, PAIP2, PAPOLA, PARP9, PBX4, PCNX1, PCNX4, PCSK7, PDE4B, PGAP1, PHC3, PHF3, PHLDA3, PHPT1, PLAC8, PNKP, PNN, PNRC1, POLD4, POLR2J3, PPM1A, PPP2R2D, PPP2R5C, PPP2R5E, PPP3CA, PPP4R3A, PRKCH, PRORP, PSEN1, PSMC1, PSME1, PTMS, PTPRC, PYHIN1, RAB11FIP1, RAB8B, RALGAPA1, RAPGEF6, RASGRP1, RB1CC1, RBM25, RCAN3, RDH11, REST, RIPK1, RIPOR2, RNF19A, RORA, RPL36AL, RPS19, RPS27L, RPS29, RPS6KA5, RSBN1, RSRP1, RTRAF, SAMD9, SAMD9L, SATB1, SCFD1, SEC14L1, SEL1L, SELPLG, SERPINB9, SETD2, SF1, SIN3A, SLA, SLAMF7, SLC7A6, SLFN5, SMARCB1, SMCHD1, SNW1, SNX6, SOCS1, SOS2, SP100, SP110, SPRTN, SPTAN1, SPTLC2, SRSF5, SSH2, STAT3, STK10, STK4, STYX, SYF2, SYNE1, SYNE2, SYNE3, SYNRG, TANK, TAOK1, TAOK3, TATDN1, TAX1BP1, TBC1D1, TC2N, TDP1, TERF1, TGS1, TIAM1, TLK2, TMED10, TNFRSF14, TNFRSF1B, TNFSF10, TNFSF8, TOP2B, TRAPPC6B, TRIM22, TRIP11, TSPAN5, TSPYL1, TTC17, TXNIP, UCP2, USP34, VAMP2, VMP1, VPS4B, VTI1B, WDR82, XAF1, YLPM1, YPEL3, YY1, ZBTB25, ZBTB38, ZBTB43, ZCCHC2, ZFP36L1, ZFP36L2, ZFP90, ZMAT3, ZNF106, ZNF277, ZNF292, ZNF655, ZNF770

Column: EMS145818-supplement-Supplementary_Table_1.xlsx-Chr7loss_DE_genes_TRIPLEX_gRNA-Upregulated_Markers_in_Normal
Genes (69): AQP3, ARL4C, ATP6V0E2, ATP6V1G1, B2M, BCL11B, BTG1, CCR7, CD247, CD27, CD3E, CD7, CTSL, DNAJB6, EPB41, FXYD5, FYB1, GBP4, GBP5, GIMAP1, GIMAP2, GIMAP4, GIMAP5, GIMAP6, GIMAP7, GPSM3, GSTK1, GYPC, H1-10, HLA-A, HLA-B, HLA-C, IFITM2, IL7R, ISG20, ITGA4, ITM2B, KLF2, KMT2C, LAT, LEF1, LIMD2, LIME1, LPIN2, LRRN3, LTB, MAL, NOSIP, NUB1, PDCD4, PIK3IP1, PLAAT4, PPP2R5C, PTPRC, RBM33, RHEB, RIPOR2, SAMHD1, SARAF, SELL, SLFN5, STAT1, SYNE2, TC2N, TCF7, TLE5, TMUB1, ZFP36L2, ZYX

Column: EMS145818-supplement-Supplementary_Table_1.xlsx-Chr7loss_DE_genes_TRIPLEX_gRNA-Upregulated_Markers_in_Loss
Genes (58): BATF3, C1QBP, CALR, CCDC50, CCND2, CCT3, CCT5, CCT6A, CD70, CD74, CD79B, CDKN1A, CKS2, CTSH, DBI, DCTPP1, DNAJA1, EIF5A, FABP5, GSTP1, GZMB, H2AZ1, HLA-DMA, HLA-DMB, HLA-DPA1, HLA-DPB1, HLA-DQA1, HLA-DQB1, HLA-DRA, HLA-DRB1, HNRNPAB, HSP90AA1, HSP90AB1, HSPA9, HSPD1, HSPE1, HSPH1, IFI30, IL2RA, IRAG2, LMNA, MDM2, NCF1, NDUFAF8, NME1, NPM1, PA2G4, PDLIM1, RAN, RANBP1, RPL22L1, SMIM14, SRM, TCP1, TUBA1B, TUBB4B, UBE2S, YBX1

Column: EMS145818-supplement-Supplementary_Table_1.xlsx-Chr14loss_DE_genes_TRIPLEX_gRNA-Upregulated_Markers_in_Normal
Genes (125): ACIN1, ACTR10, AHSA1, ARF6, ARID4A, ARLN, ASB2, ATP5MJ, BATF, BAZ1A, BCL11B, BNIP3, C14orf119, CALM1, CCDC88C, CDKN3, CHMP4A, CHURC1, CNIH1, COA8, COX16, CRIP1, DAD1, DDHD1, DDX24, DHRS7, DLGAP5, DYNC1H1, EAPP, EIF2S1, EIF5, ENO1, ERG28, ERH, ERO1A, EVL, FAM162A, FAM177A1, FKBP3, GBP1, GIMAP7, GLRX5, GMPR2, GNG2, H1-10, HAUS4, HECTD1, HILPDA, HLA-E, HSP90AA1, HSP90AB1, IFI27L2, IRF9, ISCA2, ISG20, KLC1, KTN1, LDHA, LGALS3, LIME1, LRP10, LRR1, LTB, MAPK1IP1L, MARK3, MAX, MED6, MIF, MIS18BP1, MRPL52, MTFP1, MTHFD1, NCOR2, NDUFB1, NEDD8, NEMF, NFKBIA, NIN, NPC2, NUCLEOLIN, OXA1L, PABPN1, PAPOLA, PGK1, PNN, PPP2R3C, PPP2R5C, PPP2R5E, PPP4R3A, PRKCH, PRORP, PSMA3, PSMA6, PSMB5, PSMB9, PSMC1, PSMC6, PSME1, PSME2, RBM25, RDH11, RPL22L1, RPL36AL, RPS29, RTRAF, SCFD1, SIVA1, SLIRP, SNW1, SNX6, SRP54, SRSF5, STAT1, SYNE2, TC2N, TMED10, TMX1, TPI1, TRAF3, TRIP11, VRK1, VTI1B, YY1, ZBTB25, ZFP36L1

Column: EMS145818-supplement-Supplementary_Table_1.xlsx-Chr14loss_DE_genes_TRIPLEX_gRNA-Upregulated_Markers_in_Loss
Genes (33): ANXA1, BBC3, C12orf75, CCL5, CD52, CD63, CD7, CD70, CDKN1A, CTSW, EVA1B, FDXR, FXYD2, GADD45A, HERC5, HOPX, ID2, ISCU, ITM2A, LGALS1, MDM2, NDFIP2, ORAI2, PHLDA3, PHPT1, PPP1R2, RHOC, RPS19, RPS27L, TIMP1, TNFRSF18, TNFSF10, ZMAT3

Column: EMS145818-supplement-Supplementary_Table_1.xlsx-Chr14gain_DE_genes_TRIPLEX_gRNA-Upregulated_Markers_in_Normal
Genes (303): ABCE1, ACAT2, ACTB, ADISSP, ADRM1, ALYREF, ANXA2, ARHGDIA, ARPC1B, ARPC5, ASF1B, ATAD2, ATP5MC1, ATP5MC3, ATP5MF, ATP5PB, AURKAIP1, BANF1, BATF3, BRCA2, BRIX1, BTG3, BZW2, C12orf75, C1QBP, C1orf122, CACYBP, CALR, CAPN2, CBR1, CCDC167, CCDC34, CCND3, CCT2, CCT3, CCT5, CCT6A, CCT7, CD320, CDK4, CENPM, CENPU, CENPX, CHAF1A, CHCHD2, CLSPN, CLTA, CNPY2, COPRS, COPS3, COTL1, COX5A, COX5B, COX7B, CRELD2, CTSH, CYC1, CYCS, DBI, DCTPP1, DDB1, DEK, DHFR, DHX9, DNAJC9, DNMT1, DPP7, DTYMK, DUT, E2F1, EBNA1BP2, EBP, ECI1, EEF1E1, EIF2S3, EIF3A, EIF4A3, EIF4G1, EIF5A, EIF5B, ESCO2, ETFA, EZH2, FABP5, FAM111B, FBL, FEN1, FLNA, FTH1, GADD45GIP1, GGCT, GINS2, GMNN, GNAI2, GNB1, GPX4, GSTP1, GTF3C6, GYG1, H2AZ1, H4C3, HAX1, HILPDA, HLA-DRA, HMGA1, HMGN1, HMGN2, HNRNPA0, HNRNPAB, HNRNPD, HNRNPDL, HNRNPF, HNRNPK, HNRNPM, HNRNPR, HPRT1, HSP90AB1, HSPD1, HSPE1, HSPH1, IFT25, IMPDH2, ITGA4, ITGB1BP1, JPT1, KIF2A, KLF2, LAGE3, LDHA, LGALS1, LSM3, LSM5, LSM7, LTB, LYPLA1, MAT2A, MBD2, MCM2, MCM3, MCM4, MCM5, MCM7, MCTS1, METTL26, METTL9, MIF, MMS22L, MORF4L2, MRPL11, MRPL12, MRPL13, MRPL16, MRPL18, MRPL20, MRPL4, MRPL51, MRPS23, MRPS24, MRPS26, MRPS34, MSH6, MT1E, MT2A, MTCH2, MTPN, MYBL2, MYDGF, NAA15, NAA38, NASP, NCR3, NDUFA12, NDUFA9, NDUFAB1, NDUFB6, NDUFS6, NDUFV2, NHP2, NME1, NME2, NOP56, NOP58, NPM1, NUCLEOLIN, NUDC, NUDCD2, PA2G4, PARK7, PARP1, PCNA, PDCD5, PDCL3, PEBP1, PFDN2, PFN1, PHB1, PHF5A, PIN1, PKM, PLEKHJ1, POLR2G, POLR2J, POLR2L, POLR3K, POMP, POP7, PPIA, PPIH, PRDX1, PRDX2, PRDX3, PRELID1, PRMT1, PRPF31, PSMA1, PSMA2, PSMA4, PSMA5, PSMA7, PSMB2, PSMB3, PSMC5, PSMD1, PSMD2, PSMD8, PSMG1, PTGES3, PTMA, PXMP2, RAB5C, RABL6, RAN, RANBP1, RBBP8, RBX1, RO60, RPA3, RPL22L1, RPL8, RPS17, RPS6, RRM1, RRM2, S100A4, SAFB, SELENOT, SEPHS2, SET, SLBP, SLC25A3, SLC25A6, SMC2, SMC4, SMS, SNRNP25, SNRPA1, SNRPB, SNRPD1, SNRPE, SNRPG, SOD1, SRM, SRSF2, SRSF3, SRSF7, SSBP1, SSRP1, STMN1, TAGLN2, TALDO1, TCP1, TESC, TFAM, THOC7, TK1, TMEM109, TMSB10, TOMM40, TOMM6, TPGS2, TSR3, TSSC4, TUBA1B, TUBA1C, TUBA4A, TUBB, TXN, TXNL4A, TYMS, UBE2M, UBE2S, UFD1, UQCC2, UQCRC1, USP1, USP14, WDR46, XRCC5, XRCC6, YBX1, YWHAE, ZNF511, ZWINT

Column: EMS145818-supplement-Supplementary_Table_1.xlsx-Chr14gain_DE_genes_TRIPLEX_gRNA-Upregulated_Markers_in_Gain
Genes (308): ACAP1, ACAP2, ACYP1, AFF4, AKAP11, AKNA, ALKBH5, ANKRD17, ANKRD44, ANXA1, APOBEC3G, ARF6, ARFGEF1, ARHGAP15, ARHGAP25, ARID4A, ARL6IP1, ASB2, ASH1L, ATM, ATP5MJ, ATP6V1D, ATXN3, BAG5, BATF, BAX, BAZ1A, BCL11B, BICDL1, BOD1L1, BTBD7, BTG1, BTN3A2, C12orf76, C14orf119, CALM1, CASP4, CBLB, CCDC28A, CCDC88C, CCL5, CCNB1IP1, CCNK, CCNQ, CCR7, CCSER2, CD164, CD2, CD247, CD2BP2, CD38, CD44, CD48, CD69, CD84, CDKN3, CENPF, CFLAR, CHMP4A, CHURC1, CINP, CLEC2B, CNIH1, COA8, COX16, CPSF2, CREBBP, CREBRF, CREBZF, CRIP1, CSNK1G3, CST7, CTSL, DAD1, DCAF5, DCAF6, DCP2, DDHD1, DDX24, DENND2D, DGLUCY, DHRS3, DHRS7, DICER1, DIS3, DLGAP5, DLST, DOCK8, DYNC1H1, DYRK2, EAPP, EFHD2, EFR3A, EHMT1, EIF5, EMB, EML4, EPB41, EPSTI1, ERCC5, ERH, ERO1A, EVI2B, EVL, EXOC5, FAM177A1, FBXO33, FBXO34, FGFBP2, FLT3LG, FOXN3, FUT8, FYB1, G2E3, GCH1, GIMAP1, GIMAP4, GIMAP7, GLRX5, GMPR2, GNG2, GON4L, GON7, GPATCH2L, GPBP1, GPR68, GTF2A1, GZMB, HCST, HECTD1, HLA-A, HLA-B, HLA-E, HP1BP3, ID2, IFI27L2, IFI6, IKZF3, IL10RA, IL2RB, IRF9, ITM2B, ITSN2, JMJD1C, KAT6B, KIAA0586, KLF13, KLHDC2, KLRK1, KMT2E, KTN1, LAPTM5, LAT, LEPROTL1, LGALS8, LRP10, LYST, MAP3K2, MAP4K4, MAPK1IP1L, MARF1, MARK3, MAT2B, MAX, MBP, MCL1, MDM2, MDP1, MED6, MIER1, MIS18BP1, MKRN1, MLH3, MNAT1, MRPL52, N4BP1, N4BP2L2, NABP1, NBR1, NCBP3, NCKAP1L, NDUFB1, NEDD8, NEMF, NFKBIA, NIN, NKG7, NMRK1, NPC2, NUMB, NUP153, OAS2, OXA1L, P2RY10, PABPN1, PAPOLA, PARG, PCNX1, PCNX4, PDCD4, PHC3, PHF3, PIP4K2A, PLAAT4, PLAC8, PMS2, PNN, PNRC1, PPP1R10, PPP2R3C, PPP2R5C, PPP2R5E, PPP4R3A, PRDM1, PRKCH, PRORP, PSMA6, PSMC1, PSMC6, PSME1, PSME2, PTEN, PTPN4, PTPRC, PUM1, PYHIN1, RABAC1, RALGAPA1, RAP2B, RASGRP1, RBM25, RDH11, RESF1, RGS1, RGS10, RHOH, RIN3, RNF125, RORA, RPAP2, RPL36AL, RPS29, RPS6KA3, RPS6KA5, RSRP1, RTRAF, SATB1, SCAF11, SCFD1, SECISBP2, SEL1L, SERINC3, SESN1, SESN3, SETD3, SIVA1, SLA, SLC2A3, SLC39A10, SLIRP, SMAD2, SNW1, SNX6, SOS2, SQSTM1, SRGN, SRP54, SRSF5, STAU2, SYNE1, SYNE2, SYNE3, TAF7, TAOK1, TC2N, TCF12, TGFBR2, TINF2, TM9SF1, TMED10, TNFAIP3, TNFSF8, TPP1, TRAPPC6B, TRIM22, TRIP11, USP15, UTRN, VAPB, VPS72, VRK1, VTI1B, WAPL, WIPF1, WSB1, XAF1, XBP1, YY1, ZBTB1, ZBTB25, ZBTB44, ZFP36L1, ZFP36L2, ZMAT3, ZNF101, ZNF292, ZNF430, ZRANB2

Column: EMS145818-supplement-Supplementary_Table_1.xlsx-Chr14loss_Surface_Markers_TRAC-Unnamed_0
Genes (38): C1QBP, CALR, CAST, CCL5, CD2, CD27, CD3D, CD52, CD7, CD70, CD9, CKLF, CXCR4, CXCR6, GDI2, GPR65, HAVCR2, HCST, HMGB1, HMMR, HNRNPU, HSP90AA1, HSP90AB1, HSPA5, HSPA8, HSPD1, ISG20, ITGB1, ITGB2, LGALS1, MIF, RAMP1, RPS19, SIVA1, TFRC, TNFRSF18, TNFSF8, TRAF3

Column: EMS145818-supplement-Supplementary_Table_1.xlsx-Chr14gain_Surface_Markers_TRAC-Unnamed_0
Genes (47): ANXA5, C1QBP, CALR, CCL5, CCR7, CD2, CD226, CD27, CD320, CD37, CD3D, CD3E, CD3G, CD44, CD52, CD6, CD69, CD79B, CLPTM1, CXCR3, CXCR4, FURIN, GPR174, HMMR, HSP90AB1, HSPA8, HSPD1, IL10RA, IL7R, KLRK1, LAG3, LTB, MIF, MYO9B, PDE4B, PDIA3, PSEN1, PTPRC, RPS19, SELPLG, SLAMF7, STK10, TFRC, TNFRSF14, TNFSF10, TNFSF8, USP14

Column: EMS145818-supplement-Supplementary_Table_1.xlsx-Chr7loss_Surface_Markers_TRIPLE-Unnamed_0
Genes (25): B2M, C1QBP, CALR, CCND2, CCR7, CD247, CD27, CD3E, CD7, CD70, CD74, CD79B, CTSL, GYPC, HSP90AA1, HSP90AB1, HSPA9, HSPD1, IL2RA, IL7R, ISG20, ITGA4, LTB, PTPRC, SELL

Column: EMS145818-supplement-Supplementary_Table_1.xlsx-Chr14loss_Surface_Markers_TRIPL-Unnamed_0
Genes (15): CCL5, CD52, CD7, CD70, HSP90AA1, HSP90AB1, ISG20, LGALS1, LTB, MIF, RPS19, SIVA1, TNFRSF18, TNFSF10, TRAF3

Column: EMS145818-supplement-Supplementary_Table_1.xlsx-Chr14gain_Surface_Markers_TRIPL-Unnamed_0
Genes (33): C1QBP, CALR, CCL5, CCR7, CD164, CD2, CD247, CD2BP2, CD320, CD38, CD44, CD48, CD69, CD84, CTSL, HCST, HSP90AB1, HSPD1, IL10RA, IL2RB, ITGA4, KLRK1, LGALS1, LTB, LYST, MIF, NCKAP1L, PEBP1, PTPRC, SIVA1, TGFBR2, TNFSF8, USP14
